Paper: PMC11483602 (part 2 of 3)
Source: Rummagene, which extracts columns of genes from supplementary tables. Genes are given as human symbols even where the study used another organism, and not in the table's order.

Column: CTM2-14-e70061-s008.xlsx-Endothelial_cells-Unnamed_6
Genes (2471): C2orf76, CD81, PCF11, SMIM10, TRIO, PPM1K, CAPN2, JADE2, TAMALIN, PTPRJ, CYRIB, GARRE1, MTPN, MTIF3, RPL39, CA8, PPARG, PLXDC2, RPL23, UACA, CASP8, SYNCRIP, COX7B, RPS27, CST7, TUBA1A, SNCA, PERP, TNFSF12, FABP5, NOVA2, ANKRD50, BTBD3, NDNF, SPECC1, MT-CO3, EPHX1, A2M, DESI1, VAV1, RCAN2, CSNK1G2, TRIM5, GADD45B, SLC39A10, CD151, VEGFC, DUSP2, DCAF11, PAIP1, UQCRH, HTRA1, NAP1L4, NPTN, TMEM183A, MT-CO1, ATP5PF, MIDN, RELL1, RPS21, SLC1A4, TMEM150C, HDAC1, TCF7L1, JAM2, FAT4, SELENBP1, PRXL2A, NUDT4, ARHGAP31, WWC2, PFN1, SAMHD1, LYN, S100A16, PLCD3, EIF5A2, EIF4EBP1, GNS, TBCEL, TRAF3, RAC1, MYLK, SLC25A3, SMS, CDC42BPB, EIF3M, TAF1D, JUP, ALAS1, SNCG, TNFAIP1, DOCK1, CNN2, MAFB, PRRC2B, EIF4E3, COPB1, CUTC, S1PR4, RPLP1, CCL5, AMOTL1, JAM3, ABRACL, S100PBP, ST3GAL5, PPP2R2A, WARS1, CMTM7, PPP1R10, ADGRG1, FAM120AOS, TMEM65, ZFHX3, BNC2, RNF139, CYTH3, IL2RG, TPI1, CSRP2, TPM1, AFF1, SPP1, LYL1, CLMN, RGS16, NTMT1, KIF26A, EXOC6, RNF152, HBS1L, NNMT, ATP5PO, ROBO4, OAZ2, VSIR, KLHL3, EIF3L, HOXD8, HLA-DPA1, ADRB2, PLVAP, TMOD2, JUN, ITGA8, PLAU, M6PR, DLL4, ID1, EPHB4, BDKRB2, EDIL3, MIMS2, ETS2, ODC1, NUDT1, HLA-DRA, RPL7, DZIP3, NDRG4, ZFP36L2, CPXM2, ADAM17, TMEM54, ATP2B4, ARHGAP29, BEX2, DEF6, TNFAIP3, TNF, TAF7, XAF1, BRD2, ID2, ITK, SURF4, TIPRL, VASH1, NFIB, EHD2, NONO, PDIA5, IER3, PDE3B, RCC2, SAMD3, CAVIN3, SPTSSA, MYB, CYB5R3, RAP1A, MAPK3, OR51E1, DNAJB9, PMP22, ATOX1, GNB4, MAP4K4, CD27, ATP1B3, SERP1, CIRBP, ABCD4, ACE, FBXL15, SERPINH1, CDC37, PYCARD, VWF, S100A13, BCL3, NOP53, IL27RA, C19orf53, CLEC2B, ITPR2, SLC25A5, IL16, SP100, RESF1, PLPP3, HLA-E, TMT1A, RPS3, SPRY1, LY96, CYFIP2, LTBP4, TMEM132A, SLK, SYTL1, AKT3, METTL9, BAIAP2L1, SUGP2, SS18L2, TIMELESS, RPSA, COL6A2, TJP1, TMEM120B, PURB, OAZ1, SERPINB6, GOPC, ENG, CD3D, RNF144B, CTSS, RPS13, EPRS1, HIC1, CAPZA1, GIMAP8, DOCK11, CADPS2, ACKR1, MGST2, INTS6, SNTB2, CDKN3, XBP1, SMAP2, ATG2B, GNB2, FAM171B, GSTP1, ACTR2, MYO1B, TSTD1, ZNF366, KIF5B, C1QTNF9, SLC29A1, VHL, CA2, PGM2, COBLL1, PTPRB, CTLA4, THSD7A, RNF41, CYSLTR1, ARGLU1, CSTB, TSHZ2, DTHD1, RPL22L1, RPL15, TFPI2, HLA-B, PDE4B, PAG1, UPP1, APOL1, CHST1, EIF3F, ZNF385D, NAGK, ITPKB, MX2, JCAD, ATP5MC1, TIMP1, SUB1, TLE4, HEBP1, RPL27, FBXW7, TMA7, NUDT22, IKZF2, IRF4, ZBTB1, RAPGEF3, CXCL2, MAGED2, CRIM1, PLEKHA7, TMC7, PPIC, ADGRG6, LIMS1, PGM5, TKT, HMCN1, MATCAP1, PRDX2, ISG20, H1-3, LRATD1, SKI, SMTN, GPI, RHOB, RPL32, ZFP36L1, CARD10, RPL34, DOCK2, ITPA, MTF1, FNBP1L, GALM, PATL2, LAMB1, SF1, HSPE1, AGPAT1, RASSF5, RPL13, ATP5F1A, EGR3, CRYBG3, BMP6, TXLNA, RPL26, AFAP1, SCIN, RPLP2, SCN1B, OMA1, DAB2IP, SYT15, RPL38, EEIG1, KITLG, FLT1, RAMP3, IL3RA, ITGA4, SRSF3, MT-ND4L, VIM, FERMT2, PLAAT4, DESI2, C12orf57, FAM107B, DOC2B, TWF2, AIP, PCNX2, STC1, RPL17, GBP1, COPE, RPA2, NFKBID, CD96, AHNAK2, ANKRD12, SOCS3, HCLS1, ADIRF, PLAUR, IFI35, TRABD, STC2, ARPC3, SFT2D1, ST6GAL1, ESAM, TANK, EXOC3L2, GSTO1, FILIP1, PLCB4, TMEM178A, CCNG2, CPVL, CDH11, LCP2, DUSP6, N4BP2L2, COMMD2, GNG2, HLA-DRB1, CHCHD2, CCDC91, ITGB5, ZNF511, KLHDC8B, ITGA2, PLP2, CENPB, LTBP1, C9orf78, FASLG, ABLIM3, SH3BGRL3, GASK1B, RHOQ, ADGRE5, IL6ST, SLC71A2, SYTL3, CARMIL1, FOXC1, PCDH1, BCAP29, SLC12A6, MITD1, DENND3, RAC2, QKI, SCARB1, EEF2, EPB41, APP, DERL2, LRRC4, FERMT3, PHLDA1, AQP1, GNL2, CTTN, LDB2, TIMM10, GRPEL2, AFAP1L1, ASCC3, SLC35B4, BICDL1, ARPC5L, CD6, OAF, GSN, TMEM14C, NAP1L1, RAB11FIP5, RAB3C, SAMD5, GIMAP2, SNRPF, MCFD2, KIAA1217, SHROOM4, CTNNA1, GNAS, CORO1C, HMGXB3, MYH9, SYNPO, TSC22D1, DNMT1, BCAM, ITIH5, ZBTB7A, GRB2, GABRD, EVI2A, GZMM, MYRIP, RSAD2, LRRC32, EDN1, AHR, PTPN22, RNASE1, MT-ND6, TLL1, TGFBR1, RAI2, PCNX1, SEC61G, NDUFS6, FZD4, SCAMP2, CMPK2, CHN1, GPR4, PTTG1IP, ZEB2, NRN1, SEPTIN2, EGFL7, IDS, GTF2H5, CCDC85B, BIN1, FAM107A, MRPS6, TOMM7, RPL35, PTBP2, ACP2, IGF2R, SINHCAF, TPO, ANXA6, RUNX3, ITGB2, TMTC1, RAB30, CLDN5, PTAFR, MDM2, ACTN4, EDNRB, TSPAN7, MFSD1, EIF4G3, TOB1, NR4A1, IER3IP1, TUBB6, SURF1, RAPGEF2, MEOX2, TAF3, CUTA, FBLN2, EIF2S3, FHL3, POLR1D, DST, ELN, CCT8, PRKCB, FGF2, RPL12, GTF2B, TNXB, LYST, STAT4, GABARAPL1, RRBP1, RIN2, COL4A2, RPS26, MMP16, AKR1C3, KLF6, SSBP2, POP4, FNBP1, NOP10, GPRC5B, CLEC14A, PLAC8, IL1R1, PTPRM, RALGAPA1, PCDH12, PASK, IRAG2, ZNF593, PRKCH, ATL3, SAMSN1, HSD17B12, LRATD2, PRDM8, SLC16A14, PLEC, TMEM255B, PTPRK, LEMD2, SKAP1, STK17A, RNF213, IMPDH2, CD8A, ADM5, GUK1, PLOD1, IL13RA1, JAG2, PSMB4, TESPA1, TRIQK, TM4SF1, IL33, FLCN, TRPS1, SLA, PCGF2, PREX1, RUNX1T1, CAPG, EHD4, DOCK6, PLXNB2, ZCCHC24, GLA, MAGT1, RPS5, CD59, GZMA, NBN, DDIT3, PTGR1, RABAC1, RAB31, REEP2, IL2RB, SHE, PALM2AKAP2, PLXNA2, UBB, CD79B, YBX1, ARHGAP30, RAB4A, ZC3H12A, HSP90AA1, NUCLEOLIN, CNBP, EVL, RPRD1A, RPS9, MKNK2, FTH1, ADGRF5, SEMA6B, HES4, COX7C, PLCB1, AFF3, TGM2, YWHAQ, PPP1R15A, SRSF2, CSRNP1, DDX5, APBB2, LRRC1, BCAR1, TACC1, CDC42SE1, CNN3, CEBPD, CNIH1, RAB11FIP1, YME1L1, HSPA8, SLC4A7, UBR1, RCAN3, ATP5MG, ASPH, CENPK, PSMD7, PICALM, TXNIP, FGFBP2, FLOT1, TUBA4A, WWTR1, CLIC2, MRPS12, HMGN4, CD84, RBP1, SSR2, RIPOR2, CRK, TIAM1, SSH2, RPGR, RPS17, P2RY6, PGK1, PLAC9, ALPL, ARID4B, ADD1, VDAC1, PNP, SERBP1, POLR2L, SLC38A2, SESTD1, PRR3, RPL29, ABCB1, CCDC167, FGD6, TIMP4, CD38, PRPSAP1, SMARCD1, DHRS3, TTC9, FAM171A1, CREBL2, EIF3B, USHBP1, SLC5A3, CALU, EFNA1, CDH5, SDHAF3, MPZL2, SIT1, IQGAP2, LGALS1, PCBP2, PTP4A2, H1-0, CNOT7, FLVCR1, RAPGEF1, CD69, RBP7, ZNF532, TMEM176A, TCN2, C1orf56, SPOCK2, RALBP1, RPL24, CCDC107, POMP, RASAL3, MEOX1, CRIP1, NOTCH1, MYCT1, RPL30, RPL18, NCKAP1L, JOSD1, LDHA, RAPGEF5, PTMA, CCND1, DNAJC10, FAM162A, PLEKHO1, CAMSAP2, FRY, MALL, CPM, REXO2, IAH1, FGD3, GLRX5, SOCS2, PRCP, COX4I1, RUNDC3B, ARHGEF12, HOXD9, PTPN2, PARP8, TCIM, TOMM22, CD2, GPIHBP1, PLPP1, RAP2A, KYNU, CMKLR1, MT-CYB, UBXN1, MAP4K3, TIPE1, MT2A, CACYBP, RPS18, PFDN1, ISG15, TAF15, FHOD1, CXCL12, RPL13A, TGFB1, GLIPR1, HDAC9, FHIP2A, PKM, LAMC1, PINK1, IDH2, DUSP23, PTPN7, HMGN2, MERTK, APOBEC3G, PIK3C2A, REL, SARAF, ADAM23, TRIM38, CIB1, ARL4A, TRIOBP, WDFY1, CD200, MGAT1, BANK1, CSKMT, CMC2, PLK3, HEXIM1, CACHD1, DSP, TSPAN4, HLA-DPB1, AIF1L, PLXND1, UBA52, TFRC, PIP4K2A, LAMTOR1, CPAMD8, MT1X, LIMS2, FTL, DCP1A, RHOJ, LARP1, LMCD1, LAP3, CSGALNACT1, PABPC1, IGFBP2, FAU, SIRPA, GPR174, LPXN, MCAM, YPEL3, SLC3A2, ORMDL3, CCDC88B, EEF1A1, DDX3Y, USP4, STAT1, FBLN5, SLC7A6, RNF145, ARRDC3, PON2, EFNB1, SPHK1, LIMA1, ADAMTS1, CDK6, CD1D, CFI, APEX1, SWAP70, NHERF2, NABP1, RBPJ, MRPL17, GCHFR, NID2, FKBP5, SELL, FAM110D, HECTD1, ANKRD29, TM4SF18, SYT1, BUB3, RSRP1, CORO1A, LITAF, S100A6, RPS19, PPP1R2, PALMD, CCL3L1, CAMK4, SLC12A7, THBS1, DDHD1, CELF2, KCNA5, FRMD8, TSEN54, ATXN2L, RARG, ITGAL, CH25H, ADCY7, FAM13C, TSC2, RALGAPA2, ABAT, PIM3, CPNE7, SPAG9, SOX7, ACADSB, BEX3, C1QTNF1, PRR13, MT-ND3, CCDC14, CALM1, DGKZ, IGF2, TPST2, SMCHD1, HES1, CCL4L2, VAMP8, LYAR, CCDC68, CD109, HSPA12B, NR5A2, GBP2, TPBG, WASHC3, TCF7L2, LNPK, PLOD3, DOCK4, NCOA3, HBEGF, SPAAR, DLL1, PRKCQ, ADGRL4, MRPS17, KDR, GBP4, LRBA, MAP4K2, FOXN2, LUZP1, DAP3, KIF2A, HSP90AB1, AOPEP, DCBLD1, HSPD1, KRT10, ALG14, ISOC1, SPNS2, PTTG1, ABCG2, ZDHHC5, BSG, EIF3E, MYEF2, COMMD6, TCF15, PLCG2, NOTCH4, CSGALNACT2, IFI16, PIM1, CD52, FCGRT, IL12RB1, FMNL1, CRYL1, ACTN1, ARL15, CLSTN1, NIBAN1, RPS16, ITGA1, DAAM1, NRP2, GZMB, NUDT16L1, EIF4B, HIP1R, GLCCI1, SLC14A1, SEC11C, GNG11, THAP6, ABHD17A, MATN2, RPS15, BORCS6, HELB, EFCAB14, ITGA9, DUSP1, SRSF7, RALA, BTF3, SELENOW, GPR155, MYO1E, ZYX, IER2, PRRC2C, MRPS31, RPL4, CAV1, F8, SYNGR2, SPRY4, CPD, UNC5B, MAP2K3, XRN2, SEPTIN1, MCUB, RPN2, MAL, TTN, RAB8B, LAX1, ADAM19, USF2, NR4A3, CYP1B1, PITPNC1, MGP, P2RY10, C21orf91, TLE3, AQP3, TIMM17B, PTGER4, NPM1, RASGRF2, CYTIP, RPS15A, SLC7A11, CEP85L, LCK, GJA4, RCAN1, MZT2B, HNRNPM, PRNP, PGAP6, TPD52L1, HEY1, S100A4, ARAP2, HERC1, PROSER2, ERP29, PREX2, STOM, POSTN, BACE2, RPL21, GLIS3, BTG1, ZNF217, CD9, ATP13A2, ARL5B, ATG3, PHF1, RETREG1, ENAH, CFH, PTGDS, ITGAE, GCC2, ZNF331, NKG7, VDAC3, VPS29, CAP1, ITM2C, APOL4, RAVER2, RPS29, VPS53, AKNA, SESN3, KLRD1, MZT2A, MOB3B, HMGA1, SURF2, GSPT1, RGS19, RBBP6, PPP1R14B, OLFML2A, COX7A2, ADGRL2, TBC1D4, ADAM15, YWHAE, VAMP3, CCDC88A, TNS2, NLRC5, PKIG, UCP2, SEC62, BCL6B, SASH3, NASP, ANKRD44, MECOM, PDIA6, NHSL3, ACVRL1, CRTAC1, AGAP1, ARHGAP25, EXOC5, PSMC5, HLA-DQA1, RHOH, BCL2A1, NOP58, HLX, RBM38, DENND5A, SLC38A1, RNF24, MZF1, ESRRA, SGIP1, FOSL2, ATP6V1A, RPS6KA2, KCNN3, EPB41L4A, LTB, VANGL1, RALB, SLC25A6, BMX, CCL4, CD63, TC2N, NREP, GBP5, RBM3, CUX1, CHI3L2, GRK2, MYO1C, TMEM127, STK4, KAZALD1, H3-3B, ZNF831, TESC, EBF1, CD8B, EMB, EXOSC9, TUBGCP5, GALNT1, SELE, RPS4Y1, GIT2, CCL23, GADD45G, CST3, TCOF1, SH2D1A, PSMD8, ARHGAP35, THSD1, MIF, RPAP2, PPP2R5C, LIMD2, CNOT6L, AMD1, MICAL2, BTN3A2, GZMK, RTKN2, LAG3, USP15, RPS10, SIKE1, CD276, NSA2, CDC40, LPCAT4, UQCRB, ROCK2, CD48, DENND11, SAT1, CD3E, GPRIN3, CDK2AP2, HM13, TMCC3, TIMM8B, FCN3, S100A10, RASA4, VCAN, TMF1, RBPMS, TXK, NECTIN2, DOCK8, SEPTIN10, MPRIP, JAG1, TSPAN13, IRF3, RPS23, CREB3L1, BST2, UQCR11, CYLD, ZNHIT3, GPX1, TOX, ZFAND5, ARHGAP15, RPS11, LPAR6, FYTTD1, MT-ND4, DDX3X, CTNNAL1, WDR74, TNFSF10, EGLN3, CD37, CHCHD10, PHACTR2, TMX4, ARL4C, CXCR4, LEPR, RBM39, AREG, FOS, CCDC50, HEG1, RP2, MRTFB, MGLL, CALM3, APLNR, SELENON, RPL8, IGFBP4, PALD1, REST, PRPF38B, MTHFD2, SRGAP2B, ERC1, DAB2, ARHGEF28, TCEAL4, METRN, TTC39C, SPG7, CD7, HIGD2A, LIFR, RASSF9, HNRNPAB, TMOD3, TIMM13, PRMT1, CREB5, SGK1, AP2S1, EHD3, COL18A1, RSL1D1, CASKIN2, HAX1, H3-3A, RPS27A, NOSTRIN, BIRC3, CTSC, LRRC8C, TP53I11, GLIPR2, ARID5A, MYADM, ZEB1, JPT1, PCSK5, CRTAP, NUP210, INTS4, RNF7, DNASE1L3, CD58, GALNT18, PIK3IP1, ERG, GIMAP7, MLPH, PARP14, MXI1, ICAM1, HLA-DMA, HLA-C, SBNO2, TSPAN18, RPS14, TRAPPC1, AIF1, HAPLN3, TBX3, SERPING1, NKTR, H2AZ1, UXT, CCL14, CISD1, MDH1, YPEL5, GIMAP1, MSX1, SMAD1, CTNNBIP1, SEC14L1, BUD31, HIF3A, VEGFB, NCALD, CDC42BPA, FYN, PIK3CG, THY1, PTPRG, MZT1, AKAP13, STK26, DOK2, PPP1R14A, MAGI1, ICOS, MT-ND1, CAPRIN1, BMPR2, DENND1C, ECSCR, EBPL, HSP90B1, PKP4, ITPRID2, SEC24D, CYTL1, SH2D2A, IL4R, RPL26L1, FILIP1L, FAM3C, SOX4, RSL24D1, SYNE1, SH3KBP1, SLC12A2, NT5E, RPL5, TIE1, MMD, SLAMF1, ANP32B, RAB13, TRIM69, STMN1, TRADD, SMAD6, DOCK9, FRMD4A, LHFPL6, PIK3R1, ARF6, CCT7, HDIP1, TCEAL9, TSPAN9, SELENOM, CREM, SEMA4D, LAMTOR2, NRP1, HLA-DOA, UBC, SSR4, NFIA, HNRNPC, ADAMTS4, ARHGEF6, CCND2, PDCD1, LOXL2, RASIP1, RASGRP2, LEPROTL1, PPIB, TNS1, RCN1, SETD5, TRA2B, PDLIM1, PPP2R5A, UBE2J1, RPS27L, CKAP2, FBL, MYOF, PPM1G, ALPK3, ANK1, STXBP2, FJX1, CD2AP, EXOC3L1, SELP, GRK6, PCDH17, PIP4P1, ITPRIPL2, IGFBP3, CUL4B, FUT8, MEMO1, DGKE, ATP13A3, KLF3, IFITM2, RNASEK, WIPF1, RBMS2, FLT4, PARP4, DEPP1, YES1, ARHGEF2, PSMA5, MMP14, MSI2, RSBN1, GJA5, P2RY8, MT-CO2, SCARB2, PPM1F, LIMCH1, PDGFD, TSC22D3, GPX3, TSPAN2, PDE8A, MGAT2, IFI27L2, FAM133B, ATXN7L1, ITGA5, PFDN5, PSMB1, POU2F2, CARF, BTN3A1, MLKL, GAPDH, UFC1, CLEC3B, LEPROT, ARF4, DYRK3, NRARP, TMEM123, ITGB7, IFNGR1, RPL14, FKBP1A, MAF, CCDC69, FAM89A, MTSS1, HDGF, FCHO2, EPAS1, SPN, SERPINB1, LSP1, S100A11, IFIT3, H2AZ2, STARD13, SLC6A6, SCML4, ATP8A1, BACH2, PXDN, MCL1, SKIL, RPS4X, CRTAM, ARL4D, TACC3, NDST1, TBC1D1, CNTRL, LPCAT2, GNG12, ITGB1, COL13A1, CDH13, PARVG, TOPORS, ASRGL1, CX3CL1, KPNB1, RBP5, SASH1, ZNF521, CTSW, THBD, IFI44, SRSF9, SPATA13, ARHGAP18, PSD4, MAP1S, EZR, RPS7, CD82, SDF2L1, CITED2, USP8, FGFR1, POLE3, BATF, CCR7, GSDMC, KLF2, IFT25, PHF11, RGL4, CFLAR, PARP15, C11orf96, RPL11, NEDD9, COQ10A, DNPH1, IPO7, SLC25A26, RABGAP1L, HNRNPA1, SRP14, ASAP2, APOBEC3C, ATP5MF, GFOD1, MBP, PSMB5, SGF29, NACA, LEF1, ACAP1, RHOU, YBX3, AKR1C1, TAGAP, PIKFYVE, GNB1, PPIA, KCNJ2, LGALS3, MRFAP1, CMIP, TEK, ECE1, TMX1, GNAI2, YWHAH, GPSM3, MAP1LC3B, GAS6, NFAT5, MPC2, CCNI, WAS, TTYH3, APOLD1, PBX1, C1R, NAV1, MARCKSL1, TAGLN2, ENPP4, CD34, NID1, YWHAZ, EPB41L2, USP7, USO1, SDCBP, FLNC, CXCR3, SH3BP1, ST8SIA4, ATM, FGF12, ALKBH7, MED15, COL15A1, CYB561A3, RPL36, ARRB2, MRPS34, WDFY3, ASS1, IFI27, HLA-DQA2, LHX6, TMSB4X, GPR146, MRPL9, AFAP1L2, BAZ1A, GJC1, DCHS1, RPL28, LAPTM4A, ATP6V0E2, HIPK2, HYAL2, DLC1, NPDC1, CPNE2, COL21A1, SUSD3, ATG12, IL7R, MT-ATP6, ISOC2, TNFRSF25, NOS3, SF3B5, FKBP11, H2AJ, NDUFAF8, LMNA, UBTD2, CD3G, CMTM8, SLC27A3, CBLB, MYO6, PUM3, CLSTN3, PHKB, CD83, APRT, LCP1, ARF1, RPL19, OLFM1, EIF3D, UHMK1, SNRPB, RGS3, TMEM100, KCNK5, TSPAN12, ANTXR2, NELL2, SH3D19, RPS25, MEF2A, PLS3, MRPL47, RAB33A, OAS2, SLCO2A1, MSN, TNFRSF18, PLA1A, DIAPH2, RPL7A, SPARC, PHLDB1, PGLS, RAMP2, CCM2, TIMP3, EID1, ABHD3, PRDM16, HHEX, UTRN, PPP1CB, RB1CC1, ARHGAP4, LHFPL2, MTUS1, SLC30A1, SULF1, CLIC5, EMP2, LPL, PMAIP1, LMO2, NUCB1, EML2, PDGFB, FN1, IPO11, CNTLN, R3HDM4, MET, RNF146, EMCN, CD247, CSK, PMEPA1, PEA15, RRAS, RPS2, FIP1L1, HSPG2, USP11, ATP6V1G1, PRF1, BGN, LRP6, RPS19BP1, CKLF, CRIP2, TCF7, UQCR10, PLK2, BRI3, CHD3, CD53, SOD1, LAMA4, HERPUD2, CDKN1B, FLRT2, LPIN2, B2M, HACE1, HLA-DRB5, SEMA6A, PDIA3, PSAP, HDLBP, CCN1, PLLP, RDX, HLA-DQB1, FKBP10, SLC2A3, NHSL1, NES, EPB41L3, IVNS1ABP, MACF1, IDO1, POLE4, SEPTIN6, HIF1A, CALR, ROBO1, RPL36AL, SAP18, MS4A1, MAN1A1, RPS28, CYYR1, DNAJB1, CYBA, LBH, PGF, RGS14, TAP1, DRAP1, KTN1, S1PR1, CTNND1, TIMP2, CD93, CLU, P2RY1, PTPN12, SNRPD2, RGS10, DDIT4, HSPB8, TNFRSF4, TPM3, SMDT1, CAVIN1, SNX3, HRCT1, TMC8, PA2G4, MTF2, PTGES2, CYFIP1, BTNL9, RAPGEF4, CALCRL, TAPBP, TLN1, MXRA7, MYO1F, RPAP3, GTPBP8, SPTLC2, FAM120A, PRKAG2, PPP1R18, TOR4A, RAI14, SLFN12, FGD5, SSUH2, PIEZO2, LDHB, PDLIM5, SH3GLB1, NPC2, ZNF462, VAMP5, SOX13, MRPS21, C19orf33, INSR, ANXA2, PRDX4, RPL23A, N4BP3, RNF169, SOS1, ATG2A, EMC8, RAB11A, TPT1, MPP1, GLUL, EML1, EIF1, SVIL, TBC1D10C, IDI1, RPS8, ICAM3, NHERF1, CDC25B, DIPK2B, ZC3HAV1, PDXK, BORCS5, OXA1L, RPL35A, KCTD12, RB1, UGCG, PDE12, ARPC5, BIN2, PPP1CA, DNAJC1, YEATS2, BTG2, TSPYL2, PSMB3, RAB27A, EIF3G, MYO18A, NUPR1, PDE7A, ADCY4, ANKRD28, PRSS23, SLC8A1, SIRPG, ATP1A1, ACTG1, GTF3A, TBXA2R, PCID2, ADI1, SDHA, LAT, MTRFR, TMEM233, RTN3, EFEMP2, NME1, SYNM, UBXN4, RIPOR1, FADS3, PEAK1, VGLL4, PRDM1, RFTN1, RBFOX2, TGFBR2, UBE2S, DGKA, HIP1, ZNFX1, CD46, DDX17, IKZF1, SLAMF6, PPFIBP1, MAP1B, NR4A2, LSM10, RPL18A, IGF1R, RACK1, RPS3A, SEMA6C, EIF4G1, TOX2, TACR1, ST13, PKD2, NCKAP1, PARP1, VWA1, NAA38, GJA1, MT-ND2, ARHGAP9, ITGB4, BCL11B, SHROOM1, IFNG, CALD1, SEMA3G, LPIN1, DGUOK, CD47, DYSF, MYO5C, ADRA2C, CRISPLD1, ZNF143, FOSB, SHANK3, SIPA1L2, ALOX5AP, MYO1G, TRAF5, TBC1D20, NUDCD1, TMEM243, SOX18, FBXO32, RNPEPL1, TGOLN2, MLEC, RPS20, GEM, TSPO, CD44, DUSP4, DPP9, ZNF436, ELOVL1, SDC3, TLE5, TPM4, C5orf24, HCST, RPL22, TRIR, FOXN3, ZNF189, ADAMTS9, CYB561, RFLNB, PGM2L1, CD36, MAP3K13, ADGRA2, PODXL, PTPRC, BOC, MT-ND5, TMEM167B, NAMPT, PHF19, NARS1, SERF2, POU3F1, COX6B1, PLEK, RPLP0, MPDZ, NCOR2, ADAMTS6, RASGRP3, COL4A1, CD4, CALHM5, OLA1, MAZ, WDR82, SH3BP5, DHX15, DIXDC1, COX17, JTB, PDE7B, CD164, PTBP1, URGCP, SYNRG, C1orf21, CDKN2D, SERPINE2, DCLRE1A, ARHGAP45, SYNE2, MAP4, MCTP1, CD300LG, TNNT3, CMTM3, C12orf75, HSPB1, TANC1, PPA1, TEX264, CTTNBP2NL, ORAI2, MEF2C, FAP, BLOC1S1, PSME1, GATA3, ADAM9, EVI2B, ATP2A3, GRB10, SIRAL2, RCSD1, CDC42SE2, CCN3, LDLRAD4, SHC1, SP140, AHNAK, OST4, MAST4, GMFG, FCMR, LTO1, FABP4, HDGFL3, BCL2, SFXN1, OR52N5, ZNF845, ASAP1, RNASEH2B, TFPI, PROS1, MFSD6, SYS1, IPCEF1, ICAM2, SEC63, SLC25A35, PLSCR4, TNFAIP2, TMEM121, ZNF292, TRAF3IP3, CA4, LAPTM5, SOCS1, MARCKS, PNRC1, ERBIN, IL15, VASP, CDKN1C, AFDN, PHF20L1, CFAP20, DOCK10, CCPG1, PRAG1, CTSB, ARL6IP5, CAMK1D, HIPK3, ARHGAP17, ELK3, IFITM1, FSTL1, DGCR8, RASGRP1, PKN1, TGFBR3, REEP5, ANGPTL2, THEMIS, NR2F2, TRAT1, SPRED1, DDX21, SH2B3, FMO2, HAVCR2, JUNB, STARD4, IKZF3, RHOF, HECW2, PRKX, PSMA4, EOMES, TINAGL1, CCDC3, SELPLG, KANK2, KIF21A, CAVIN2, BZW2, ATP2A2, IFIT1, ZAP70, RPL27A, SEMA3F, DNAJA1, ALDH2, MXD4, SMAD9, CEP112, RPL37A, GGT5, APCDD1, C1QTNF9B, PLIN2, TIGIT, TUSC3, RUNX1, PIK3CD, WASF2, CAV2, GOLM1, TMEM134, ATP5MC3, H4C3, FKBP9, CHCHD5, CLIC4, ZFP36, SYT11, WWP1, MARVELD1, SPARCL1, EIF4G2, HDDC2, CORO2A, RNF149, CLIC1, CUL3, PLAT, COLGALT1, ISG20L2, OCIAD2, C7, CSF2RB, CDK2AP1, TMEM273, PTPN14, RPS24, PTPN6, PTPRE, SLC35E3, SERINC5, PECAM1, ZNF683, F2R, ARL2, CLIP1, PRELID1, PMM1, IGFBP7, RGS2, EIF2S2, STAB1, SYF2, GZMH, SMARCA5, TMEM204, TCF12, JUND, RPL10, LAYN, FSCN1, SLAMF7, TMSB10, UBE2Q1, GJC2, RBCK1, IQCK, COTL1, SNX20, CPT1A, RAD21, RGCC, C1orf54, IFI6, GOLIM4, LETMD1, FXYD6, TASOR, ADAMTSL2, HACD3, METRNL, MLLT3, ZNF34, C16orf54, HSPA5, IFITM3, RPL36A, ARHGDIB, SPTBN1, SEC11A, TNFRSF1A, ETFB, CXCR6, PALM, WSB1, ITSN2, TCF4, MYO10, CD14, EML4, ATP5MC2, ATP11A, ARMH1, GYPC, ANXA3, EMP3, KCNAB2, PNPT1, GPCPD1, ARHGEF18, ANKRD46, DYNC1H1, TMEM154, SLC25A24, HLA-A, MMRN1, SPATS2, NDRG1, RGS1, CYB5A, NUDT5, CCDC141, ZNF608, SPG21, NFE2L1, DPYSL2, SAV1, RNF19A, DGKD, RPL41, RPL37, CD40, MAP2, HIVEP3, RPS12, LGALS3BP, LRP5, NCOA7, KLRB1, ARHGEF10, ABL2, PTK2B, PLSCR1, MYL9, RPL31, JADE1, MGST3, TUBB2A, H2AX, GPR183, ZMIZ1, EEF1D, MMP2, NET1, RPL9, WASL, SRGN, CLEC2D, GUCY1A1, AGPAT2, CDA, TPM2, RPS6, MDK, ID3, MEAF6, NUDT14, C2CD4B, TACSTD2, ARHGEF1, MT1E, IRF1, ENSA, HSPA1B, CD28, NEURL1B, WWC3, EIF3H, RPL3, NFIX, ACTB, ETS1, PTK2, NEBL, SORL1, PRKCA, FYB1, ENTPD1, TMEM176B, ANKRD17, SMC1A, ARPC2, HSH2D, CANX, EMP1, PRDX1, PYHIN1, FUS, ZDHHC3, PSMD6, PARVB, MYO1D, DSTN, CFL1, TMEM47, EEF1B2, TNFAIP8, FBN1, LTC4S, ST8SIA1, LGI2, SZRD1, LAMTOR5, TAX1BP3, ENO1, H2BC15, SORT1, ICA1, OASL, PCDH19, CDC42EP1, FZD6, SDF4, TMEM88, ATP11C, CTNNB1, AQP7, STK10, PLXNA3, NARF, PBXIP1, GPR68, JAML, POLR1H, SMAD7, PIK3R3, CEMIP2, PIM2, NMT2, FAM167B, PDAP1, ELOVL7, EOGT, LY9, RBMS1, UBALD2, SOX17, RHOA, TMEM167A, APBB1IP, FHL1, ITM2B, PDK4, EMC7, FAM241A, JAK1, STK17B, RNASET2, GRN, KDM6B, PALLD, KLF12, APLP2, PTMS, FDPS, TZMP1, RPL6, STXBP6, ITGA6, LAPTM4B, FMNL3, IL10RA, EIF6, TERF2IP, RPL10A, BCAS4, CD74, CHST7, FGL2, IL32, DENND2D, EFNB2, MMRN2, GLRX, PTP4A3, ESM1, RHOC, CD5, STAMBPL1, GATA2

Column: CTM2-14-e70061-s001.xlsx-Sheet1-Unnamed_1
Genes (14): CLDN5, GZMK, CXCR4, VCAN, CCR7, PDCD1, MX1, NDUFS3, IL7R, DHRS2, STAT1, IL1B, CD274, NKG7

Column: CTM2-14-e70061-s001.xlsx-Sheet1-Unnamed_2
Genes (14): EDF1, TNF, GZMA, GPR183, PDCD1LG2, UBD, CTLA4, POSTN, ISG15, RAC2, TCF7, PGK1, UQCRB, IL27RA

Column: CTM2-14-e70061-s001.xlsx-Sheet1-Unnamed_3
Genes (16): TIGIT, CD200, CSF1R, HSPA1A, OAS1, LMNA, GZMB, PDE2A, FSTL1, IFIT1, LEF1, CXCL9, NDUFS2, BATF, PDK1, CLIC1

Column: CTM2-14-e70061-s001.xlsx-Sheet1-Unnamed_4
Genes (16): CXCL10, BATF2, HSPA1B, IFIT3, SDHA, GZMA, IFNG, IDO1, NR4A3, GBE1, SELL, MX1, CCL2, LRPAP1, CDH5, LAG3

Column: CTM2-14-e70061-s001.xlsx-Sheet1-Unnamed_5
Genes (15): CXCL11, PRF1, LGMN, GNLY, CSF2, UQCRC1, CCL7, PFKL, HAVCR2, SOX18, STC1, IFIT3, TCF7, IFI44, EBI3

Column: CTM2-14-e70061-s001.xlsx-Sheet1-Unnamed_6
Genes (14): CCL17, IL4I1, ENTPD1, IFI35, MGAT4A, AFDN, APOBEC3C, LPL, NKG7, CD74, ALDOA, RBPJ, FCGR1A, NDUFA9

Column: CTM2-14-e70061-s001.xlsx-Sheet1-Unnamed_7
Genes (12): RHOA, NDUFS4, PRF1, ENO2, TJP1, IRF7, CCL18, VEGFA, IRF1, SOCS1, CD55, IL4

Column: CTM2-14-e70061-s001.xlsx-Sheet1-Unnamed_8
Genes (12): CCL23, CCL4, PGM1, BMP4, HLA-DPA1, HLA-DPB1, RSAD2, IRF4, SOCS2, IFIT2, PF4, NDUFS1

Column: CTM2-14-e70061-s001.xlsx-Sheet1-Unnamed_9
Genes (13): THBD, NDRG1, CD86, MYADM, OAS2, SOCS3, CTSB, NDUFA2, IFI44L, CTSD, ITGB6, COTL1, PER1

Column: CTM2-14-e70061-s001.xlsx-Sheet1-Unnamed_10
Genes (12): NDUFS8, FOSL2, FGFR1, MARCO, TAP1, HK2, PSME2, IFITM1, RAPGEF3, CD4, FN1, ITGB8

Column: CTM2-14-e70061-s001.xlsx-Sheet1-Unnamed_11
Genes (11): IFI27, ALDOC, HLA-DPA1, EIF2AK2, IL2RA, SDHB, GAS7, EGR1, LTBR, SOX17, TNFRSF21

Column: CTM2-14-e70061-s001.xlsx-Sheet1-Unnamed_12
Genes (11): HLA-DMA, NOTCH2, HMGN2, TSPYL2, HMOX1, RSAD2, NNT, IRF9, CCND2, ACVRL1, GPI

Column: CTM2-14-e70061-s001.xlsx-Sheet1-Unnamed_13
Genes (10): LSP1, MX2, YPEL5, MXI1, BATF3, COL5A2, OASL, PPARG, ATP5PO, ROBO4

Column: CTM2-14-e70061-s001.xlsx-Sheet1-Unnamed_14
Genes (10): PSEN1, EIF2AK2, IRF1, ITGAV, HLA-DPB1, LIPA, SLC2A1, ATP5MC3, CSRNP1, PSMB9

Column: CTM2-14-e70061-s001.xlsx-Sheet1-Unnamed_15
Genes (10): HSPA8, REL, P4HA1, SERPINA5, IFIT2, LCK, OAS3, NDUFS7, CD209, RELB

Column: CTM2-14-e70061-s001.xlsx-Sheet1-Unnamed_16
Genes (10): SRP14, CXCL10, CLEC7A, ADM, TNFSF10, ATP5F1A, SPI1, KCNJ8, HSP90AA1, SKIL

Column: CTM2-14-e70061-s001.xlsx-Sheet1-Unnamed_17
Genes (9): APP, PIK3R1, ARPC3, TAP1, F13A1, NDUFV1, IRF9, P4HA2, TGFBR2

Column: CTM2-14-e70061-s001.xlsx-Sheet1-Unnamed_18
Genes (9): SP110, COX5B, ENO1, CXCL10, FOXP1, ARPC1B, MAF, JAG1, TRAF6

Column: CTM2-14-e70061-s001.xlsx-Sheet1-Unnamed_19
Genes (9): RGCC, DDX60, IFI44, UQCRH, COL3A1, PFKP, TPI1, MS4A4A, CAMK4

Column: CTM2-14-e70061-s001.xlsx-Sheet1-Unnamed_20
Genes (9): SPP1, AK4, SLC26A3, DCSTAMP, NDUFA1, BST2, PFKFB3, APOBEC3G, UBE2L6

Column: CTM2-14-e70061-s001.xlsx-Sheet1-Unnamed_21
Genes (7): ATP5F1C, MYADM, FAM162A, HLA-DPB1, XAF1, USP18, NRP1

Column: CTM2-14-e70061-s001.xlsx-Sheet1-Unnamed_22
Genes (7): OLR1, PSMB8, PFKFB3, LDHB, ATP5F1B, ZFP36L2, SP110

Column: CTM2-14-e70061-s001.xlsx-Sheet1-Unnamed_23
Genes (8): ATP5MC2, OASL, VEGFA, COX7B, PDGFA, IFIH1, CIITA, USP36

Column: CTM2-14-e70061-s001.xlsx-Sheet1-Unnamed_24
Genes (8): PTK2, TC2N, BNIP3L, BST2, TAPBP, SDHD, MYL12B, PSMB8

Column: CTM2-14-e70061-s001.xlsx-Sheet1-Unnamed_25
Genes (8): TPI1, PSMB8, FAM177A1, CYCS, LGALS3BP, PSME2, SLCO2A1, IFI44L
